Paper: PMC10724199
Gene lists read by software from the paper's tables and supplementary files (Rummagene). Names were converted to human gene symbols, whatever the organism studied; row order is not kept.

Column: 41540_2023_319_MOESM3_ESM.xlsx-CD4-Gene_Symbol
Caption: the healthy donor vs. SLE, respectively, with significant expression differences (Fig. 1e, Supplementary Table **2**)  Supplementary Table 2
Genes (163): ADGRG3 AP5Z1 AQP9 ARHGAP19 ARL4C ATP6V0B BCAT1 BCL2L14 BRD4 CARD19 CASK CBX4 CCL2 CCL3 CCL3L3 CCL4 CCNJL CCR1 CCR4 CD81 CDYL CENPK CIMAP1B CLSTN3 CORO2A COX11 CSTA CTBP1 CTSL CXCL13 CXCL2 CXCL3 CXCL8 DGAT1 DPY19L1 DVL3 EEIG2 EGR1 EIF3L ETV6 FAM167A FAM174A FAM216A FAM53C FBXL8 FBXO11 FCGR2A FCGR3A FCRL6 FDXR FGFBP2 FGFRL1 FNIP2 FOXK1 FOXO1 FPR1 G0S2 GABARAP GADD45G GATAD2B GCFC2 GLCCI1 GNA12 GREM2 GRK2 GZMH HDAC1 HDAC6 HDGFL3 HEG1 HIRA HNRNPH1 IFI27 IFI44L IFIT3 IL1RN IRAK1BP1 IRF9 ITGAX LAMP3 LIF LILRB2 LRRC25 LRRC32 LRRK2 MAN1C1 MAN2A2 MAP4K4 MCTP2 MED31 MRM1 MRPS30 MS4A1 MS4A7 NAA38 NCOA1 PACS2 PADI4 PARG PCID2 PDXP PIGT PIM2 PJA1 PLXNB2 POGK PPARGC1B PRKAR1B PRKRA PRMT7 PRPF18 PSMG4 PTGS2 QKI QPCT RAB32 RBMS1 RDH11 RFNG RNASEK RNF126 RPS6KA3 S100A12 SELENON SELENOO SERPINA1 SF3B2 SIGLEC5 SIGLEC7 SIRPA SLC25A6 SLK SMARCA2 SOS2 SPATS2L SREK1IP1 STUB1 SURF6 TATDN2 TBP TESK2 THBS1 TM6SF1 TM9SF1 TMEM231 TNFAIP6 TNFSF9 TOP3A TOX4 TRAPPC12 TRIM14 UBE2Q1 UQCC3 VEGFB ZBTB10 ZDHHC3 ZDHHC8 ZFAND5 ZMIZ2 ZNF143 ZNF316 ZNRF1 ZNRF2

Column: 41540_2023_319_MOESM3_ESM.xlsx-CD8-Gene_Symbol
Caption: the healthy donor vs. SLE, respectively, with significant expression differences (Fig. 1e, Supplementary Table **2**)  Supplementary Table 2
Genes (178): ACADVL ADAM19 AHRR AKT2 ALDOC ANXA7 APLF ARPC5 ATF3 ATP9A B3GALNT1 BAIAP3 BASP1 BCL2L14 BLK BMAL2 C1orf122 CAMTA2 CARD11 CCL2 CD96 CDC20 CDH1 CDIP1 CDR2 CENPF CGRRF1 CHN2 CIMAP1B CLEC2D CLTB CNN3 CNR2 CSF2RB CXCL3 CXCL8 CYSLTR1 CYTH3 DCAF11 DDX60 DNPH1 DTL DUSP4 ECI2 EGR1 EGR2 EIF3L ELMO2 EMC2 ENC1 ETV7 FBXO38 FCGR2A FGD2 FPR1 G0S2 GADD45G GOLGA5 GPR107 GPRIN3 GREM2 GSKIP HACL1 HCFC1 HDAC3 HDGFL3 IFI27 IFI44L IFIT1 IFIT3 IL13RA1 IL1RN IL27RA INTS6L IRAG2 IRF9 ISG20L2 JUP KCNK12 KIAA0930 LAMP3 LAT LGALS3BP LIF LRRC25 LRRK2 LST1 LTK MAP3K9 MAP4K3 MCM10 MEF2C MID1IP1 MOCS1 MS4A7 MTPN MYNN MYO1E NCAPH NFE2L1 NOD2 NPTX1 NR4A1 NUBPL PACRGL PALM2AKAP2 PDGFRB PDHB PDSS2 PELP1 PEPD PGGHG PLAU PLCB3 PNPLA8 PPP2R5A PRCP PRPF38A PTDSS1 PTPA PTPRM QPCT RAP2A RBBP4 RFX5 RRM2 SAMD4B SDHA SECTM1 SF3A2 SH3BP1 SIRPG SIRT6 SLC25A6 SLC27A2 SLC40A1 SLC4A10 SMKR1 SPATS2L SPI1 STAT2 STAT5A SUZ12 SYVN1 TAF11 TAF9B TESK2 TIGIT TIMCC TKFC TLE1 TLNRD1 TLR7 TM6SF1 TMCC3 TMEM68 TNFRSF4 TNFSF8 TNFSF9 TOR3A TRIM14 TRIM22 TRIOBP TRNT1 TSG101 TUBA4A UGP2 UMAD1 VANGL1 WAS XRN1 ZBTB16 ZC3H7A ZNF140 ZNF235 ZNF470 ZNF615 ZNF627

Column: 41540_2023_319_MOESM3_ESM.xlsx-CD16-Gene_Symbol
Caption: the healthy donor vs. SLE, respectively, with significant expression differences (Fig. 1e, Supplementary Table **2**)  Supplementary Table 2
Genes (33): ADAM19 AGRN BMAL2 CAMK4 CCL2 CD70 CD9 CENPW ESPL1 ETV7 GPR146 HASPIN IFI27 IFI44L IFIT1 LAMP3 LAYN LGALS3BP LIF LMCD1 MAL MSC MT1E MT1G NBL1 NPDC1 PDCD1 SDC4 SLC27A2 SPATS2L THEMIS TNFSF9 TRIM47

Column: 41540_2023_319_MOESM3_ESM.xlsx-CD19-Gene_Symbol
Caption: the healthy donor vs. SLE, respectively, with significant expression differences (Fig. 1e, Supplementary Table **2**)  Supplementary Table 2
Genes (64): ANXA2R ARSG ATF3 BCLAF3 BLTP1 BTN3A2 C19orf38 CASP4 CASP7 CMPK2 CST3 CXCL10 CXCL2 CXorf38 ERAP2 GBP3 GIMAP2 GLIPR2 GSTO1 HMGN3 IFI27 IFI44 IFI44L IFIT1 ITGB2 KDELR2 LAG3 LAMP3 LIPT1 LRRCC1 LYSMD2 MAPK13 METTL4 MRPL44 N4BP2L1 NCF1 NOD1 NPC2 NSMF NT5C3A NUB1 OASL PACSIN3 PYHIN1 RAMP1 RC3H2 RCBTB2 RERE RNF213 RSAD2 SLFN12L SNX10 SPATS2L SPINT2 SYNE2 THAP4 TMEM14A TOX2 USP18 VASP VPS13C XAF1 YES1 ZNF622

Column: 41540_2023_319_MOESM2_ESM.xlsx-02_pca-A_PC_Eigenvectors
Caption: the study. Flow-sorted individual cell samples were subjected to RNA-sequencing at steady-state or after **1**  Supplementary Table 1
Genes (99): ACOD1 ACTRT3 AHRR AK4 ARHGDIB ARHGEF1 ARL6IP5 ATF3 BMAL2 BTG1 CD52 CFB CHAC1 CHRNA6 CNN2 CORO1A CRIP1 CSF2 CXCL11 CXCL13 CXCL9 CYP1A1 CYP27B1 DAZAP2 DDX5 DYRK3 ECEL1 EEF1G EGR3 EPOP FCMR FOSL1 GABARAP GEM GMFG GNG4 GPR84 H3-3A H4C3 HCLS1 HSPA2 IDO1 IL17A IL17F IL1A IL22 IL36G ITM2B JUNB KCNK5 LAPTM5 LIF LRRC32 MMP7 MSN MYL12A NCS1 NEURL3 NPW PABPC1 PACSIN3 PFDN5 PHLDA2 PLAT PLAU PNRC1 PSAP PTPRC PTPRCAP RPL10 RPL11 RPL14 RPL31 RPL34 RPS20 RPS3 RPS3A S100A4 S1PR4 SACK1F SARAF SDC4 SELL SLC41A2 SLC6A9 SRSF5 STRIP2 SUN2 SYP TBC1D10C TLCD1 TLE5 TNFRSF8 TSC22D3 TXNIP UBD UCP2 ZFP36 ZFP36L2

Column: 41540_2023_319_MOESM2_ESM.xlsx-02_pca-Unnamed_2
Caption: the study. Flow-sorted individual cell samples were subjected to RNA-sequencing at steady-state or after **1**  Supplementary Table 1
Genes (100): ABCG1 ACCS ACRBP AK1 AK4 AMT ANKRD33B ATF3 ATXN7L1 BATF3 BCL9L BMAL2 C1QTNF6 CD38 CDC14B CDC45 CDC6 CDT1 CENPW CFAP44 CLSPN COL18A1 CRELD2 CTSF DPEP2 DTL DUSP5 ELOVL6 EPHA4 EPOP ESPL1 EXD3 FABP5 FAS FBXO32 FBXO6 FGD2 FUT7 FXYD7 GAB2 GINS2 GKAP1 GPRASP1 GSTM2 HSP90AB1 HSPE1 HYOU1 IFNG IL12RB2 IL24 IL9R IRF8 JMY KLHDC1 KPNA2 LINGO3 LMNTD2 LTC4S MEGF6 MTHFD2 NME1 NOXA1 PACSIN3 PLA2G4B PLCD1 PMAIP1 POU6F1 PRAG1 PYCR1 QPCT RGPD1 ROM1 SHISAL2A SKI SLAMF7 SLC1A5 SLC25A53 SLC2A11 SLC49A4 SLC6A9 STX11 SYP TBXA2R TCP11L2 TLCD1 TNF TRAF4 TREML2 TRIP13 TUBA1B TUBA1C TUBB4B WARS1 XCL1 YPEL2 YPEL4 ZBTB20 ZCCHC18 ZMAT1 ZNF763

Column: 41540_2023_319_MOESM2_ESM.xlsx-02_pca-Unnamed_4
Caption: the study. Flow-sorted individual cell samples were subjected to RNA-sequencing at steady-state or after **1**  Supplementary Table 1
Genes (100): ACTN1 ADAM28 ANXA1 AOAH APBA2 BANK1 BCL11A BLK BLNK BTK CCL5 CD180 CD19 CD2 CD22 CD24 CD247 CD3D CD3E CD3G CD7 CLEC17A CLIC4 CPNE5 DERL3 DHRS3 DOK3 DPP4 EOMES FADS3 FCGR2B FCRL1 FCRL2 FCRL5 FCRLA FYB1 GAPT GATA3 GIMAP1 GIMAP4 GIMAP5 GIMAP6 GIMAP7 GIMAP8 GPR171 GZMA GZMK GZMM HHEX IGLL5 IL32 IL7R ITK JCHAIN JUP KLRB1 LEF1 LY86 MARCHF1 MEF2C MYBL1 MZB1 NELL2 NIBAN3 OSBPL10 OTULINL PLD4 PNOC POU2AF1 PRF1 PRKCH PRKCQ PTGER2 RNASE6 RUBCNL SAMD3 SCIMP SH2D1A SIGLEC10 SLFN12L SNX22 SPIB STING1 SYTL2 TBC1D9 TC2N TCF4 TCL1A TGFBR3 THEMIS TMIGD2 TNFRSF13B TNFRSF13C TNFRSF17 TNFRSF1A TRAT1 TSPAN13 TXK VPREB3 WDFY4

Column: 41540_2023_319_MOESM2_ESM.xlsx-07_top_bottom_DEGs-Gene_symbol
Caption: the study. Flow-sorted individual cell samples were subjected to RNA-sequencing at steady-state or after **1**  Supplementary Table 1
Genes (1798): ABCA5 ABCB1 ABCG1 ABHD14B ABHD3 ABHD8 ABRACL ACKR3 ACO1 ACOT2 ACP1 ACTN1 ACTR1B ADAM28 ADAMTS10 ADARB1 ADCY3 ADD3 ADGRE2 ADGRE5 ADM2 ADNP ADORA2A ADRB2 AEN AGAP3 AGAP9 AGBL2 AGBL3 AGGF1 AGL AGMAT AGO1 AGO4 AGPAT2 AGPS AGRP AGTRAP AHCY AHCYL1 AHNAK AIM2 AK2 AK5 AKAP8L AKR1B1 AKT1 AKTIP ALDOA ALDOC ALG8 ALG9 AMPD2 ANKH ANKRD10 ANKRD12 ANKRD27 ANKRD44 ANKRD46 ANKRD49 ANKZF1 ANP32B ANXA1 ANXA4 AP1M1 APBA2 APBB1 APEX1 APOBEC3D APOBR APOL6 APOO APPL1 ARAP1 ARCN1 ARHGAP11A ARHGAP15 ARHGAP25 ARHGAP31 ARHGAP4 ARHGAP45 ARHGAP9 ARID2 ARID4A ARID5B ARL2 ARL2BP ARL4C ARL8A ARMC10 ARMH1 ARMH3 ARPC1B ARPC5L ARPP19 ARRDC2 ARSA ARV1 ASAP1 ASB7 ASF1B ASL ASNSD1 ASRGL1 ATAD3A ATF3 ATG7 ATIC ATOSA ATP1A3 ATP2B4 ATP9A ATRX ATXN1 ATXN2 ATXN7L3 AVIL AXIN2 AZI2 B3GALT2 B3GALT6 B3GNT7 B4GALT5 BAALC BACH2 BBOF1 BBS9 BCAS4 BCDIN3D BCL11B BCL2L14 BCL9 BCOR BEND3 BICD2 BICRAL BIRC2 BIRC3 BLM BLOC1S2 BLTP3B BLVRA BLVRB BMAL1 BMF BMI1 BMPR2 BNIP3L BPNT1 BRAT1 BRD8 BRI3 BRK1 BRMS1 BRWD3 BST2 BTD BTLA BTN2A1 BTN3A2 BUB3 BZW2 C11orf65 C12orf60 C16orf46 C19orf12 C1orf162 C1orf198 C3AR1 C3orf62 C8orf88 CA2 CA5B CACFD1 CACTIN CAD CALCOCO1 CALM1 CAMK4 CAMKK2 CAMTA1 CAND2 CAPG CARD16 CARNS1 CASP8 CAST CASTOR1 CBL CBLB CBR3 CBX5 CBX7 CBY1 CCDC107 CCDC159 CCDC24 CCDC66 CCDC69 CCDC77 CCDC85B CCDC93 CCL4L2 CCNB1IP1 CCNDBP1 CCNI CCR4 CCR6 CCT3 CD160 CD200R1 CD248 CD27 CD37 CD38 CD3D CD3E CD4 CD40LG CD46 CD55 CD68 CD79A CD81 CD82 CD9 CD99 CDADC1 CDC14A CDC14B CDC40 CDCA7 CDCA7L CDIP1 CDK10 CDK19 CDK5 CDK5RAP1 CDK8 CDKN1A CDKN2C CDPF1 CDV3 CDYL CEACAM21 CELF2 CENPF CENPM CENPU CEP15 CEP41 CEP83 CEPT1 CERCAM CERS6 CETP CFP CHAF1A CHD8 CHD9 CHI3L2 CHLSN CHML CHMP1B CHMP5 CHMP7 CHN2 CHST10 CHST15 CIAO1 CIAPIN1 CIB2 CIMAP1B CINP CISD3 CIZ1 CKAP4 CKS1B CKS2 CLCF1 CLCN7 CLDND1 CLEC11A CLEC2D CLEC4A CLIC3 CLIC5 CLINT1 CLIP4 CLK1 CLK2 CLK4 CLPP CLUH CMPK2 CNN3 CNOT3 CNP CNR2 COL6A1 COL9A2 COMMD3 COMMD4 COQ7 CORO1B CORO2A CORO7 COTL1 COX11 CPNE2 CPSF1 CPT1A CPT1B CPTP CR2 CREB3L4 CREBRF CREM CRKL CRLF3 CRTAM CRYBG3 CSDE1 CSF1 CSNK1G3 CSRNP1 CSRNP2 CSRP1 CST3 CTBS CTDSP2 CTR9 CTSA CTSD CTSW CUL2 CUL3 CXCL10 CXCL13 CXCR2 CXCR4 CXCR5 CXXC5 CYB561 CYB5A CYFIP1 CYP1A1 CYTH3 CYTH4 CYTIP DAP DAZAP2 DBF4 DBN1 DBNDD2 DBP DCTN6 DCUN1D4 DDB1 DDB2 DDX21 DDX28 DDX39B DDX3Y DDX46 DDX47 DDX51 DDX60 DEAF1 DECR1 DEDD2 DEF8 DEGS1 DEK DENND4A DERL1 DERL2 DEXI DFFA DGKE DHCR7 DHFR DHODH DHRSX DHX37 DHX58 DIABLO DIPK1A DIPK2A DKK3 DLG3 DLGAP4 DMAC1 DMTF1 DMTN DNAJA3 DNAJC30 DNMT3A DOK2 DOT1L DPCD DPEP2 DPF2 DPH2 DPP3 DPP9 DPY19L1 DPYD DRAM2 DRC4 DSTYK DTNB DTWD2 DTX4 DUSP1 DUSP16 DUSP23 DUSP3 DUSP6 DYNLT1 DYNLT2B E2F3 EARS2 EDAR EEF1AKMT1 EEF1G EFCAB8 EHD4 EHMT2 EIF1AY EIF2AK2 EIF2B2 EIF2B4 EIF3A EIF3D EIF3F EIF3J EIF3L EIF4A3 EIF4G2 EIF4G3 EIF5A2 EIPR1 ELAC2 ELF1 ELF2 ELK3 ELOF1 EMC8 EML5 ENC1 ENO2 ENOSF1 ENTPD5 EPB41L5 EPSTI1 ERAP2 ERGIC2 ERN1 ERO1B ESCO1 ESD ESR2 ESYT1 ETV6 EXD2 EXOG EZH2 EZR FABP5 FADS1 FADS2 FADS3 FAM111A FAM135A FAM167A FAM174A FAM216A FAM219B FAM228B FAM3C FAM43A FAM76A FAM78A FANCB FANCF FANCG FAR2 FASLG FASN FASTKD4 FBP1 FBXL3 FBXL8 FBXO30 FBXO46 FBXO6 FBXO9 FBXW11 FCER2 FCGR2B FCGRT FCHO1 FCMR FDXR FEM1C FERMT3 FEZ1 FGD3 FGFBP2 FHL3 FIBP FITM2 FKBP3 FLNB FLOT1 FMNL3 FMO5 FNBP4 FNDC3B FNIP1 FNTA FOXN3 FOXP3 FPGT FSAF1 FSCN1 FSD1 FSD2 FTSJ1 FTSJ3 FUCA1 FUCA2 FUT8 FZR1 GAB2 GABPB1 GADD45G GALK1 GALNT2 GALNT3 GAR1 GARRE1 GAS6 GATA3 GATM GBP2 GBP4 GBP5 GCC2 GCFC2 GDAP1 GDI1 GDPD1 GEM GFI1 GGA3 GGH GHITM GID8 GIMAP2 GIT1 GLIPR1 GLMP GLO1 GLS2 GLUL GMCL1 GNA12 GNAQ GNB1 GNB4 GNG11 GNPDA1 GNPDA2 GOLGA8O GOLT1B GP5 GPA33 GPATCH2L GPHRB GPR108 GPR137B GPR146 GPR152 GPR174 GPR183 GPR65 GPR68 GPRIN3 GPSM3 GPX3 GPX7 GRAMD1A GRAMD1C GRAMD2B GRAP GRK6 GRN GRPEL2 GRSF1 GSDME GSTK1 GSTM2 GSTO1 GTF2E2 GTF2H5 GTF2IRD2B GUF1 GUK1 GYG1 GYPE GYS1 GZMA GZMH H1-2 H2AC7 H2AC8 H2BC21 H2BC5 H2BC9 H4C15 HACD2 HACL2 HADH HAGHL HAPLN3 HCFC1R1 HCST HDAC1 HDAC2 HDAC4 HDDC2 HDDC3 HDGFL3 HEG1 HELZ2 HERC5 HERC6 HERPUD2 HGS HGSNAT HHEX HIF1A HLA-DOA HLA-DQB2 HLTF HMBS HMGB2 HMGN1 HNRNPK HNRNPLL HNRNPU HS1BP3 HSD17B12 HSD17B7 HSD17B8 HSF2 HSH2D HSP90AA1 HSP90AB1 HSPA1B HSPH1 HVCN1 HYCC2 IBTK ICAM2 ID3 IDH3G IDI1 IDO1 IER5 IFI16 IFI27 IFI35 IFI44 IFI44L IFI6 IFIH1 IFIT1 IFIT2 IFIT3 IFIT5 IFNAR1 IFNGR1 IFNGR2 IGFBP7 IGFLR1 IGSF8 IKBKB IKZF2 IL12RB2 IL16 IL17RA IL17RC IL18BP IL1RAP IL23R IL27RA IL2RA IL2RB IL3RA IL4R IL6R IL6ST ILKAP IMPA2 IMPACT ING1 ING4 INPP1 INPP4A INPP5F INTS5 INTS6L IPO13 IPO4 IQCK IRAK2 IRF1 IRF2 IRF5 IRF6 IRF7 IRF8 IRF9 IRS2 ISG15 ISG20 ISY1 ITGA1 ITGA10 ITGA3 ITGA5 ITGA6 ITGAE ITGB2 ITK ITM2B ITM2C ITPR1 ITPRIPL1 ITSN2 JADE1 JAK1 JAK3 JAM3 JMJD1C JMY KANK1 KANK3 KARS1 KAT6B KCNAB2 KCNK6 KCNN4 KCTD7 KDELR2 KDM4A KDM4B KDM5B KDM7A KIAA0513 KIF21A KIF9 KIFAP3 KIFC3 KIR2DL1 KIR2DS4 KIT KLC4 KLF2 KLF9 KLHDC2 KLHDC3 KLHDC7B KLHL2 KLHL22 KLHL28 KLRB1 KLRF1 KMT5A KMT5B KPTN KRABD3 KRCC1 KRR1 KSR1 KYNU L3HYPDH L3MBTL4 LAG3 LAIR2 LAMP3 LAP3 LAPTM4B LAPTM5 LARS1 LAT LAX1 LBH LCK LCMT2 LCN10 LDAH LDHB LDLRAD4 LDLRAP1 LGALS3BP LGALS9 LGMN LILRA4 LIMA1 LIME1 LIPT1 LIX1L LONP1 LPIN2 LRFN1 LRPAP1 LRRC41 LRRC8A LRRK2 LRSAM1 LSR LTB LTB4R2 LTBP3 LTK LUC7L2 LY6E LY9 LYPD3 LYST MACROH2A2 MAFF MAGEF1 MAL MALT1 MAN2B1 MAP1LC3A MAP3K12 MAP3K20 MAP3K5 MAP3K7CL MAP3K9 MAP4 MAP4K1 MAP4K3 MAP4K5 MAPK3 MAPKAPK2 MAPKAPK3 MAPRE2 MARCHF8 MARF1 MAST2 MATK MATR3 MAX MB21D2 MBD2 MBD5 MBIP MBNL1 MBNL2 MBOAT1 MBOAT4 MBP MBTD1 MBTPS2 MCAT MCM4 MCTS1 MDC1 MDFIC MDM2 MDN1 MEAF6 MED11 MED23 MED26 MED29 MEF2D MEST METTL1 METTL17 METTL8 MEX3C MFAP1 MFNG MFSD11 MFSD12 MFSD2A MGAT1 MGAT2 MGAT5 MID2 MIDEAS MIDN MIEF1 MIER2 MIER3 MIIP MINDY2 MIS18BP1 MKKS MKRN1 MKRN2 MLEC MMAB MMP7 MNDA MOCS1 MPP1 MRPL21 MRPL27 MRPL4 MRPL40 MRPL44 MRPS27 MRPS6 MRS2 MS4A1 MSANTD2 MSH2 MSH6 MSRA MSRB2 MT1E MT2A MTA1 MTF1 MTFR1L MTG2 MTHFD1 MTHFD1L MTHFD2 MTMR1 MTMR10 MTMR12 MTPAP MVP MX1 MX2 MXD4 MXI1 MXRA7 MYBL1 MYBL2 MYL12A MYO18A MYO9A MYOM2 N4BP1 NAA50 NAA60 NAB2 NAP1L2 NAPA NAPSA NBEAL2 NBPF11 NBPF12 NCF4 NCOA3 NCOR2 NDOR1 NDST2 NDUFAF2 NDUFB4 NDUFB5 NDUFB8 NDUFV2 NEFH NEK9 NELFA NEMP1 NEO1 NET1 NEU1 NEXN NFE2L1 NFKB1 NFS1 NFYB NHSL2 NKIRAS2 NLRP7 NME6 NOC2L NOC3L NOD2 NOL9 NONO NOP14 NOSIP NPC1 NPC2 NPDC1 NPIPB11 NPIPB3 NQO2 NR1D2 NR3C1 NRBP1 NREP NRF1 NRL NRM NSG1 NT5C3B NT5DC2 NUB1 NUCB1 NUCB2 NUDT1 NUDT11 NUDT12 NUDT14 NUDT19 NUF2 NUFIP2 NUGGC NUP37 NUP62 NUSAP1 NXPH4 OAS1 OAS2 OAS3 OASL OAT OBI1 ODC1 OGA OGFOD1 OGFRL1 OIP5 OLFM2 OPA3 OPN3 ORM2 ORMDL1 OSTM1 OTUD5 P2RX1 P2RX4 P2RX5 P2RY10 PABPC1 PACS1 PACSIN2 PADI4 PAGR1 PAIP2B PALM2AKAP2 PANK4 PAPOLA PAQR4 PAQR8 PARD6A PARP16 PARP6 PARP9 PARVB PARVG PATJ PATL2 PBRM1 PCBP1 PCF11 PCGF5 PCMTD2 PCSK1N PCSK5 PCYOX1 PDAP1 PDCD5 PDCD6 PDE7A PDE8A PDGFRB PDK3 PDLIM1 PDLIM2 PDLIM7 PDP1 PDPR PDSS2 PDXP PEAK3 PECAM1 PEPD PEX12 PEX5 PFAS PFKFB4 PFN2 PGAP1 PGD PHACTR2 PHACTR4 PHB1 PHC2 PHF11 PHF19 PHF3 PHGDH PHKA2 PHLDA2 PHLDB2 PI4KB PIAS2 PIDD1 PIGN PIK3AP1 PIK3CA PIK3R2 PINK1 PIP4K2A PIP4P2 PIP5K1A PITPNM1 PITPNM2 PJA2 PKD1L1 PKIA PLA2G15 PLCB1 PLCG1 PLCXD1 PLD4 PLEKHA1 PLEKHA3 PLEKHA8 PLEKHF1 PLEKHG1 PLEKHG2 PLEKHG4 PLEKHM2 PLEKHM3 PLEKHO1 PLGLB2 PLGRKT PLIN3 PLLP PLP2 PLSCR1 PLXDC1 PLXNB2 PM20D1 PMEPA1 PML PMS2 PNPLA2 PNRC1 POGK POLD2 POLR2E POLR3K POLRMT POM121 POU2F2 PPA2 PPDPF PPID PPIF PPIP5K1 PPP1CB PPP1CC PPP1R12A PPP1R18 PPP2CA PPP2R2D PPP2R5C PPP2R5D PPP3R1 PPT1 PPTC7 PRAF2 PRCP PRDM10 PRDM8 PRDX1 PREB PRKAB1 PRKCE PRKCI PRMT6 PRMT7 PRNP PRPF31 PRPF40B PRPS2 PRR5L PRXL2B PSD PSD4 PSIP1 PSMA8 PSMB9 PSMC1 PSMC2 PSMD3 PSTPIP2 PTCD1 PTGDS PTP4A3 PTPN18 PTPN6 PTPRC PTPRK PTPRM PUF60 PUS10 PVR PWP1 PXK PYCR2 PYHIN1 PYROXD1 QPCT QRICH1 QSOX1 RAB13 RAB30 RAB32 RAB34 RAB3GAP1 RABEPK RAD21 RAD51AP1 RALGAPB RALGDS RALY RANBP6 RAP1GAP2 RAP2B RARA RASA2 RASGEF1B RASGRF2 RASGRP2 RASSF2 RB1CC1 RBBP4 RBCK1 RBM23 RBM39 RBM41 RBM4B RBM6 RBMS1 RBPJ RCCD1 RDH11 REC8 RECK RELA RELB RELL2 RELT RESF1 RFC3 RFX3 RFXANK RGL2 RGL4 RGPD2 RGS1 RGS14 RGS16 RGS19 RGS2 RGS3 RHBDD1 RHOBTB3 RHOG RHOH RHPN1 RIPOR2 RLIG1 RMC1 RMDN1 RMND5A RMND5B RNASEH1 RNASEL RNASET2 RNF13 RNF144A RNF146 RNF149 RNF19A RNF2 RNF213 RNF31 RNF5 ROCK1 RORA RORC RPA1 RPIA RPL4 RPP25 RPP40 RPS3 RPUSD3 RRP9 RSAD2 RTF2 RTL10 RTRAF RWDD4 S100A10 S100A4 S1PR1 SAMD9 SAMD9L SAMSN1 SARDH SART3 SAT1 SBF2 SCAF11 SCAF8 SCAMP4 SCARB2 SCIMP SCMH1 SCML4 SCRN1 SCRN3 SCYL3 SDC4 SDHA SEC31B SEC61A2 SEC61B SEC61G SECTM1 SEH1L SEM1 SEMA4C SENP6 SENP7 SEPTIN6 SEPTIN9 SERF1B SERINC1 SERPINB6 SERPINE2 SERTAD3 SESN2 SET SF3A3 SF3B1 SGTA SH2D3C SH3BGRL SH3YL1 SHOC2 SIAH1 SIGLEC10 SIGLEC14 SIGLEC5 SIGLEC7 SIK3 SIKE1 SIRAL2 SIRPA SIRT1 SKAP1 SKAP2 SKIC2 SKIL SLAIN1 SLAMF7 SLBP SLC12A7 SLC12A9 SLC15A4 SLC16A5 SLC17A9 SLC19A1 SLC1A5 SLC20A1 SLC22A17 SLC25A16 SLC25A17 SLC25A24 SLC25A25 SLC25A28 SLC25A6 SLC26A11 SLC26A6 SLC29A1 SLC30A5 SLC33A1 SLC35B2 SLC35B3 SLC35E2B SLC35F5 SLC35H1 SLC37A1 SLC37A2 SLC38A7 SLC39A10 SLC39A8 SLC40A1 SLC43A1 SLC44A1 SLC44A2 SLC4A10 SLC67A1 SLC9B2 SLCO3A1 SLF1 SLFN12L SLIRP SLK SMAD3 SMAD7 SMAP1 SMARCC1 SMARCD3 SMNDC1 SMPD4 SMS SMURF2 SMYD4 SNAPC2 SNPH SNRK SNX19 SNX22 SNX25 SNX29 SNX5 SNX9 SOCS1 SOCS2 SOX4 SP100 SP110 SPATA13 SPATA7 SPATS2 SPATS2L SPDL1 SPECC1L SPI1 SPIDR SPRY1 SPSB3 SPTLC2 SRD5A1 SRF SRGAP2 SRGAP2B SRP14 SRSF11 SRSF7 SSBP2 SSBP3 SSH3 SSR2 ST14 STAMBP STARD10 STARD7 STAT1 STAT4 STAT5A STING1 STK17A STK35 STK36 STK39 STT3A STX16 STX17 STXBP1 STYXL1 SUB1 SULT1A1 SULT1B1 SUMO4 SUN1 SUSD1 SVIL SWAP70 SWT1 SYCP2 SYNE2 SYNGR1 SYNJ2 SYPL1 SYT11 TAB2 TAB3 TACC3 TADA1 TAF1B TAF4B TAF6 TAF7 TAPBP TAPT1 TATDN3 TAX1BP1 TBC1D10A TBC1D10C TBC1D24 TBC1D7-LOC100130357 TBKBP1 TBP TBXA2R TCEA3 TCF12 TCF19 TCF4 TCP1 TCP11L2 TDRKH TELO2 TENT4B TESK1 TET2 TEX10 TEX2 TGFBR2 TGFBR3 TGFBRAP1 THAP4 THBS1 THEMIS THG1L THOC6 THRA THTPA TIGD5 TIGD7 TIMCC TIMD4 TIMM13 TIMP1 TLE1 TLE4 TLE5 TLR10 TLR3 TLR6 TLR7 TM6SF1 TM9SF1 TMCC3 TMCO6 TMEM109 TMEM117 TMEM123 TMEM140 TMEM141 TMEM14A TMEM154 TMEM186 TMEM191B TMEM201 TMEM222 TMEM258 TMEM273 TMEM38B TMEM41A TMEM53 TMEM63A TMEM63B TMEM97 TMIGD2 TMOD2 TMPO TMTC3 TNFAIP1 TNFAIP6 TNFAIP8 TNFRSF10D TNFRSF12A TNFRSF17 TNFRSF1A TNFRSF25 TNFSF10 TNFSF13 TNFSF13B TNFSF4 TNFSF8 TNFSF9 TNIP2 TNIP3 TNK1 TNNT3 TOE1 TOGARAM2 TOMM20 TOP1 TOX4 TP53I11 TP53I3 TP53INP1 TPCN2 TPRG1L TPRKB TRA2B TRAF3IP2 TRAF3IP3 TRAF5 TRIB1 TRIB2 TRIB3 TRIM25 TRIM28 TRIM38 TRIM47 TRIM5 TRIM68 TRIM69 TRIP11 TRIP6 TRMT13 TRPM7 TRPS1 TSC22D1 TSC22D3 TSEN15 TSEN54 TSPAN13 TSPAN18 TSPAN2 TTC21A TTC39B TTC39C TTK TTLL12 TUBA1B TUBA1C TUBB TUBB4B TUBG2 TUBGCP4 TUFT1 TUSC2 TUT4 TXN TXNRD3 TYMP UBAC2 UBAP2 UBASH3A UBE2E2 UBE2H UBE2K UBE2L6 UBE2Q2 UBE3D UBFD1 UBIAD1 UBQLN2 UBQLN4 UBR4 UBTF UEVLD ULK2 UNC119 UNC45A UPP1 UQCC2 UQCRHL USE1 USP15 USP18 USP19 USP20 USP31 USP44 USP45 USP46 USP47 USP5 UTS2 UVRAG UXS1 VASP VCPKMT VIM VMAC VPS26A VPS29 VPS53 VRK1 VRK2 VTI1B WDFY1 WDR1 WDR11 WDR33 WDR37 WDR4 WDR43 WDR44 WDR46 WDR6 WDTC1 WIPI2 WNT10A WRAP73 WSB1 WWC2 XAB2 XAF1 XBP1 XKR6 XPC XPNPEP1 XPO5 XPR1 XTBD1 YARS1 YPEL1 YPEL2 YPEL3 YPEL5 ZBED1 ZBP1 ZBTB16 ZBTB20 ZBTB24 ZBTB38 ZBTB6 ZC3H10 ZC3H12D ZC3H7A ZCCHC3 ZDHHC4 ZFP28 ZFP3 ZMAT2 ZMAT3 ZMIZ2 ZMYM5 ZMYM6 ZNF121 ZNF134 ZNF135 ZNF141 ZNF142 ZNF16 ZNF200 ZNF232 ZNF267 ZNF296 ZNF318 ZNF324 ZNF33A ZNF343 ZNF384 ZNF420 ZNF431 ZNF438 ZNF444 ZNF470 ZNF473 ZNF48 ZNF497 ZNF507 ZNF511 ZNF546 ZNF549 ZNF567 ZNF583 ZNF589 ZNF595 ZNF610 ZNF630 ZNF641 ZNF653 ZNF665 ZNF672 ZNF680 ZNF683 ZNF737 ZNF786 ZNF80 ZNF841 ZNF845 ZNF90 ZNG1E ZNHIT6 ZNRF1 ZP3
